Gene lists read by software from the paper's tables and supplementary files (Rummagene). Names were converted to human gene symbols, whatever the organism studied; row order is not kept.

Genes (11): AS3MT LRRTM2 NPC1 DCC SND1 PCDH7 CADM2 MSANTD1 NCAM1 RAI1 PTPN11
Column: 41386_2025_Article_2255.nxml-Table_2-P-value

Genes (15): CADM2 TUFM SULT1A2 NPIPB9 NPC1 LAT SH2B1 SULT1A1 SRR NPIPB7 MARK3 NUPR1 RMC1 EIF3C APOBR
Column: 41386_2025_2255_MOESM2_ESM.xlsx-S12-Unnamed_2

Paper: PMC12824155
